Source: Rummagene, which extracts columns of genes from supplementary tables. Genes are given as human symbols even where the study used another organism, and not in the table's order.

Genes (9): STUB1 FBXW7 RNF31 PIAS1 SYVN1 HACE1 UBE3A IL31RA AMFR
Column: 12035_2022_Article_3063.pdf-1-E3_ligase

Genes (8): USP10 USP7 USP24 USP46 OTUB1 ATXN3 USP8 USP33
Column: 12035_2022_Article_3063.pdf-2-DUB

Paper: PMC9758110
